Paper: PMC7585577
Source: Rummagene, which extracts columns of genes from supplementary tables. Genes are given as human symbols even where the study used another organism, and not in the table's order.

Column: 41419_2020_3060_MOESM2_ESM.docx-1-Markers
Caption: to analyze the B cell subsets, phenotypes, and functions are listed in Supplementary Table **1**  Supplementary Tables
Genes (5): CCR6 CD86 CXCR3 FAS TFRC

Column: 41419_2020_Article_3060.nxml--Marker
Caption: Although the peripheral CD**2**  Antibody panels for flow cytometryCD45CD19CD10CD21CD27CD38IgDIgMAquaIgGIgAIgG1IgG2IgG3CD95FcRL4CD86CD11CXCR3CCR6CD71
Genes (11): CCR6 CD19 CD27 CD38 CD86 CR2 CXCR3 FAS MME PTPRC TFRC
